Paper: PMC3602789
Source: Rummagene, which extracts columns of genes from supplementary tables. Genes are given as human symbols even where the study used another organism, and not in the table's order.

Column: v1.xml-Table_1-Human_gene_name; v1.xml-Table_1-Protein_name
Genes (6): SLC27A1, SLC27A2, SLC27A3, SLC27A4, SLC27A5, SLC27A6
